Paper: PMC10599592
Gene lists read by software from the paper's tables and supplementary files (Rummagene). Names were converted to human gene symbols, whatever the organism studied; row order is not kept.

Column: pbio.3002121.s024.xlsx-Extended_Data_Fig_1g_1-Source_Data_relating_to_Extended_Data_Fig_1g_Specification_st11; pbio.3002121.s024.xlsx-Extended_Data_Fig_1g_2-Source_Data_relating_to_Extended_Data_Fig_1g_Specification_st22; pbio.3002121.s024.xlsx-Extended_Data_Fig_1g_3-Source_Data_relating_to_Extended_Data_Fig_1g_Specification_st28; pbio.3002121.s024.xlsx-Extended_Data_Fig_7a_4-Source_Data_relating_to_Extended_Data_Fig_7a_Specification_st11; pbio.3002121.s024.xlsx-Extended_Data_Fig_7a_5-Source_Data_relating_to_Extended_Data_Fig_7a_Specification_st22; and 4 more
Caption: ectoderm; LAC. The data underlying this figure are available in S1 Images and in **S1 Data**  Related to Figs 2B and 3D and 6D and 6E and S1D and S1G and S1H and S4B and S4E and S5D and S6 and S7A–S7E and S9b and S11A–S11D and S13A and S13B.(XLSX)  Click here for additional data file
Genes (5): CHRD, SOX17, MIXL1, RUNX1, TBXT

Column: pbio.3002121.s024.xlsx-Extended_Data_Fig_1g_6-Source_Data_relating_to_Extended_Data_Fig_1g_Ectoderm_commitment; pbio.3002121.s024.xlsx-Extended_Data_Fig_4b_3-Source_Data_relating_to_Extended_Data_Fig_4b_Ectoderm; pbio.3002121.s024.xlsx-Extended_Data_Fig_7a_9-Source_Data_relating_to_Extended_Data_Fig_7a_Ectodermal_commitment; pbio.3002121.s024.xlsx-Extended_Data_Fig_7c_2-Source_Data_relating_to_Extended_Data_Fig_7c_Ectoderm; pbio.3002121.s024.xlsx-Extended_Data_Fig_11a_9-Source_Data_relating_to_Extended_Data_Fig_11a_Ectoderm_commitment
Genes (5): SOX11, GRHL1, KRT19, GFAP, SOX21

Column: pbio.3002121.s024.xlsx-Extended_Data_Fig_11b_3-Source_Data_relating_to_Extended_Data_Fig_11b_Ectoderm
Genes (5): SOX21, GRHL1, PAX6, GFAP, KRT19
